Source: Rummagene, which extracts columns of genes from supplementary tables. Genes are given as human symbols even where the study used another organism, and not in the table's order.

Genes (19): ABAT, BACE1, BCL10, CUL1, GART, GOSR1, GUCA1A, IAPP, P2RY6, PDCD1LG2, PMM2, PRKCA, PSPH, TBXAS1, TNFRSF10D, TRAF3, UGCG, UMPS, WNT5B
Column: npjsba201615-s4.xls-KEGG_30min_up_kenp_up-Genes
Caption: about the overlapping genes induced or repressed by both kenpaullone and early Ebola infection (**Supplementary Table S2**)  Click here for additional data file

Genes (15): ABAT, ALDH3A2, CYSLTR1, GOSR1, GUCA1A, IAPP, MAP3K20, PDCD1LG2, PMM2, POLR1C, PSMA3, SPRED2, TNFRSF10D, TUBB2B, UGCG
Column: npjsba201615-s4.xls-KEGG_60min_up_kenp_up-Genes
Caption: about the overlapping genes induced or repressed by both kenpaullone and early Ebola infection (**Supplementary Table S2**)  Click here for additional data file

Genes (6): LIMK1, PSMA3, SPRED2, TLR4, TNFSF10, UGCG
Column: npjsba201615-s4.xls-KEGG_120min_up_kenp_up-Genes
Caption: about the overlapping genes induced or repressed by both kenpaullone and early Ebola infection (**Supplementary Table S2**)  Click here for additional data file

Genes (11): B3GNT5, CLOCK, ETNK1, FARP2, LIMK1, PIGW, PSMA3, SPRED2, TLR4, TNFSF10, UGCG
Column: npjsba201615-s3.xls-KEGG_120min_up-Genes
Caption: mice mammalian phenotype ontology from the mouse genome informatics (MGI) gene-set libraries (Figure 7a, **Supplementary Table S1**)  Click here for additional data file

Paper: PMC5389891
